Paper: PMC10861823
Source: Rummagene, which extracts columns of genes from supplementary tables. Genes are given as human symbols even where the study used another organism, and not in the table's order.

Column: jcav15p1462s1.pdf-0-Gene
Genes (9): ABCB1, ABCG2, CCL17, CCL22, CD86, ERBB2, MRC1, MSR1, PROM1
